Source: Rummagene, which extracts columns of genes from supplementary tables. Genes are given as human symbols even where the study used another organism, and not in the table's order.

Genes (1485): SLC37A3, TRAK2, ADAM17, XIAP, PRKCA, DPYS, NUP160, PLRG1, PDCD11, GCN1, ANKS6, MTREX, MEGF10, GALC, SGK3, ENTPD1, TGM4, GLDC, NPAS2, VPS36, NDC1, MYH9, SENP7, ERN1, FAT1, COL3A1, KIF9, SLU7, MCUB, CRPPA, DYNC2H1, MTO1, ITGA2, HMCN1, PHIP, GLIS1, EYA4, APAF1, ATP10B, MYO10, SFXN4, CNTNAP4, SEMA3F, FANCI, PPP4R1, HFM1, ADAMTS2, NME8, ANKS1B, MOCOS, CEP95, TSR1, ZFAND4, POLD3, RYR3, CARD10, SKIC3, USP28, DOCK9, POT1, GORASP2, OSBPL9, ATP11A, TOP2B, RAD54L, SLC6A20, ZFYVE19, AOX1, PKHD1, PTGFRN, AHCTF1, DROSHA, SF3B1, HERC1, TLN2, IRF1, CEMIP2, SAAL1, MARF1, COL6A3, POLR3B, STAG2, NCAPD3, GLB1L2, ERBIN, DLD, FPGT, PLAU, BCO2, WDR27, AARS2, HYCC1, COL11A1, CHAT, EPB41L4A, IGFN1, DHX9, GABRA6, DSC2, CECR2, EDEM2, FER1L6, KIF24, TELO2, CSMD3, LEMD3, HMGCR, FMNL2, KIT, EIF3E, CACNA1G, FANCL, CNTN4, CADM1, DHX40, GAK, TDRD9, CEP44, DOCK10, AASS, ZNF326, HERC2, AARS1, IL16, ALPK1, SQOR, TTLL1, HGF, PLOD2, SLC22A7, POLQ, RYK, INTS8, SATB2, COPB2, STXBP5, LAMA2, SCRN3, PAK2, SPAG1, DARS1, ADAMTS19, LARP1B, KDM2A, CDC14A, SLC3A1, AKTIP, PHLPP2, ESS2, CWH43, PHF2, MUC6, EPS15L1, SSX2IP, WDR17, SMARCA2, ATP2C1, CDC16, NCBP1, ENO4, CKAP5, ANTXR2, RB1CC1, GMPS, IPO11, RARS2, CENPE, GALNT2, WDFY1, ARAP2, LRRK1, RAD54B, SLC39A8, MIA3, PKP4, CREBRF, CCNG1, KDM6A, SLC6A2, NEDD4, UTP18, ABCC9, ABCA4, FANCD2, TEK, HMBS, SUCLG2, PSPH, RAD51, ATP13A3, VPS41, C1S, KDM2B, PAX3, ATP9B, DLEC1, COG5, SLC15A1, COL4A1, FCSK, PTCD3, CLASP1, KIF16B, PREX2, SMTN, ABCD4, TRMT11, PTPN22, CSMD1, P4HA2, TRIO, INTU, PTPN2, UROC1, ANO6, MGAM, QTGAL, SCML2, IL2RG, KYAT3, SELENOO, ITGB2, GPSM2, IARS1, CDC20, LAMA5, PICK1, OTOG, CTNS, PLK1, ZFC3H1, PCNT, DNAJC21, PHTF1, SCPEP1, POP1, SUZ12, LSM14A, MUC5B, ARHGAP40, CPXM2, SPAG17, TCP1, BIRC6, GNL2, SYNRG, CD2AP, KAT6A, ERP44, DEUP1, HHAT, ITGB1, POLE4, ABCB11, CRTAP, ABCC10, PTPRQ, IBTK, WDR75, CNDP1, KIF20B, SESTD1, LARS1, THSD7A, MED23, MYO1F, DRC11, TBCD, HEATR1, WRN, FMR1, COL6A1, MPP3, THBS4, ALPI, ZC3H3, BBS9, CLSPN, DYDC1, ABCA1, MYBPC3, TRAIP, MANBA, HYOU1, F5, APOB, LAMB1, RSPO3, ATP13A4, HHLA1, SMCHD1, ICA1, MST1R, GAS2L3, NEDD1, NCAPD2, DOCK1, FBXO15, BRDT, DZANK1, PLCB2, FIP1L1, SLC26A3, PYROXD2, ARHGEF33, PLA2G4E, LRP5, MRPL39, EIF2AK3, NFKB1, UTP15, ARMC9, FASN, NSD2, SLC4A11, FRMD1, WDR12, SCUBE2, CFAP58, SLC9A2, ABCC1, ADAP1, ECE1, KIF15, SFRP4, FOXM1, KIF13B, TAX1BP1, WEE2, BAZ1B, SLC7A1, XRN1, PRMT9, L3MBTL2, FKBP15, IGF2R, ALDH7A1, DNAAF11, ADCY1, CDON, PIGN, ATRX, ZRANB3, WDR41, FAM3B, PLS1, CNOT10, MAP3K3, DNA2, SLC25A30, NUP133, CDC42BPB, AFG2A, RICTOR, CETP, SORCS1, DCHS2, EXOSC10, CBLB, FBXL17, UMODL1, ATP2C2, EPG5, CNTD1, CSTF2, PAPLN, SLC7A2, TMPRSS7, MAP3K15, MAD1L1, PREPL, USP45, NIN, CEP290, TRIM33, GFPT1, KRIT1, MIB1, GTF2I, PDPR, UVSSA, CEBPZ, ERO1A, ATM, LYN, CNOT1, RIOK2, UPB1, ITIH2, EVPL, SLC12A3, MAN2B2, ASAP2, EIF2AK2, GABPB1, ACOX3, ABCA13, MYBPC1, HACL1, KIF11, SLC35F5, EVC2, MCF2L, FANCC, LMBRD2, EXOSC2, COL9A1, SEMA3A, GGA2, KLHL30, MMRN2, INTS4, VCAM1, FAM91A1, GABRB1, KAT2B, NOMO3, TTC7B, MTTP, NEK11, BAZ2B, SYTL4, SPTLC3, SLC71A1, RUBCNL, ENPP1, SLF2, TGFBI, ZCCHC4, CRAMP1, CFLAR, MELK, SLC11A1, RUFY1, MAN2A1, RARS1, SLC5A12, MMS19, BLNK, PGM2L1, TRPM7, HGFAC, IL18RAP, CERS3, EGF, EFHC2, SYTL3, ADAMTSL3, ELP2, AGBL1, PCSK5, CSF2RB, NUP188, FST, TBCE, PTBP2, EML4, LRPPRC, TRPM6, MCM10, CD151, GREB1L, NPHP4, ELMOD1, ADAMTSL2, COG2, RNF123, FAM149A, KEL, CSTF3, BUD23, OGA, EML5, PARP12, BTAF1, RNF19A, UTRN, TMEM87A, NBEA, CDKAL1, USP4, ATAD5, MAT1A, MAOA, ETFDH, MON2, MSH2, NPL, KIAA1328, CSPP1, MIER3, MDGA1, SZT2, DAPK1, CP, ERLEC1, AASDH, SLC6A14, HELQ, TMEM231, FREM1, WDR36, IGDCC3, NDE1, FBP1, NCF1, XRN2, ME1, ACSL1, PRKD3, PIK3AP1, ATP7A, LTV1, PLCB4, MRPL48, NMI, ARHGEF12, BPTF, WWP2, DMXL2, GPBP1, ESRP2, ADAMTS13, BRCA2, RFC4, SH3D19, THSD7B, KATNB1, CARF, PIGG, GBE1, ITGA4, CFTR, THOC1, USP24, SPDL1, POMT1, LPO, THBS2, TENM1, GSAP, ARFGEF2, STK32B, MCM6, PTPRC, CFAP43, CFAP100, HOOK1, IRAK4, LRRC47, MAP4K3, NOS2, ARFIP1, SLC15A2, SBF2, NAV3, FLOT2, SCRIB, VWF, UBE4A, SH3TC1, CELSR2, ANKRD44, INPPL1, AFG3L2, LIN9, SMC5, TOP3A, REV1, SLC22A5, COBL, RAB3GAP1, UTP20, SPIRE2, EZH1, GATB, USP37, NUP88, CSE1L, MMP27, GMCL1, ITGA1, GTF2IRD1, PLCXD1, TRIM37, ATP10D, NAPG, TM9SF2, MTHFR, RSAD2, PRKD1, VWDE, NAALADL2, SRBD1, AGPS, DHX8, SNX14, TXNDC16, TTC7A, VEPH1, TTC21B, VPS13B, ROS1, CD44, NCOA7, C7, OSBPL3, TRPM2, CLCC1, OTOA, DPEP2, DDX31, FGD6, EIF5B, ENPEP, GRIP1, NEK8, RIGI, VIL1, SLC34A2, ITCH, CD109, WWC2, ABCG2, POU6F2, DNAI1, DCLRE1A, AIFM2, MUC2, ABCC4, TMPRSS15, SLC26A5, SLC4A1AP, FRMPD2, DPYD, TRRAP, ADAM12, DAB1, HEPHL1, KLHL5, SCAF11, RBM19, WDFY3, PRPF40A, DSCC1, MYCBP2, COL9A3, CHD7, GSN, SH3PXD2A, SLCO4C1, NCAPG, MIPEP, PXDN, UBASH3A, LIPG, LHX8, IGDCC4, ANKRD27, STAG1, ATR, FARP2, EED, SYNE1, M6PR, FAM13B, GRAMD2B, STAT4, MYO15A, NCKAP1, FGD2, THADA, UBAP2, TNIP3, MDN1, ITPRID2, DHRS7, CLK4, POLR1E, TOP2A, KDR, ACLY, COL4A2, POLA1, CROT, INPP5B, CHD4, SLC38A4, ACAD11, IL6ST, HOOK3, HACE1, TRAF3, PPFIA1, CACNA2D4, SART3, TRIP12, KDM5A, ZNF236, SLC67A1, MCM3AP, RRP12, ANLN, JAK2, DNAH8, PRKDC, WLS, ADAP2, CARMIL1, ANO9, LRBA, XPC, PLA2G15, RAD9B, FAH, DSG2, ANKRD12, SLIT3, ADGRG6, PRPF3, SERPINF2, ERMP1, PIGS, ADAMTS12, KATNIP, MTIF2, ROCK1, LCAT, CMTR1, SLC38A9, AHI1, G2E3, DNMT3B, SLC15A5, SUN1, SPPL2A, PGAP1, PNPT1, NT5E, PLK4, FAM114A1, NAAA, SLC6A18, SPIDR, TMOD3, INTS1, NBR1, TRAPPC8, C1R, MOSPD2, MYO9B, TSC1, GALNT7, RANBP2, CDK5RAP2, SLC6A4, VPS13D, ALG12, ZP2, MSH4, NCAM2, CEP192, RBL2, EHF, FKBP9, GADL1, MRPL37, NVL, PLCG2, ADCK2, EML6, SNX6, MCM3, ZC3H7A, ATRNL1, ABI3BP, PLA2G4A, CLASP2, LCT, CHD1, PASK, FBLN1, DMD, C9, LRP4, NOC4L, PTPRM, GALNT12, ADAR, ALDOB, FAM114A2, FOCAD, PAIP1, TENT2, LBR, BCAP29, MYO7B, GPR155, ACAN, PIK3CA, SRGAP2, BCOR, DNAJC13, ARHGAP28, COL20A1, CEP104, ROR2, EXD3, FAM120B, SYK, ACACB, COL4A3, EIF3D, GYS2, SETX, CRB2, RIC1, LAMP3, IKBKE, A2ML1, PHF20L1, GHRHR, COPB1, GULP1, PTDSS1, DHX38, CERT1, CHFR, MYH7B, ESF1, XPNPEP3, TAF5, ULK4, ABCC2, MAP4K4, CUBN, ARSK, PAPSS1, NUP155, HKDC1, ZNF76, RAB3GAP2, SORD, HELLS, SAXO6, MUC5AC, SEMA3C, CHRNB4, CHD9, ABCA10, ALDH1A1, PLEKHA7, A2M, CUL4B, PM20D2, EIPR1, NRAP, SEC23IP, GUCY1A2, PIK3C2G, SMARCAD1, MYH3, POLR1B, DUS4L, DIS3L, EBF3, SLC6A13, ATP6V0A4, DNAH10, FRMPD1, RNF13, STK4, CIITA, TRIM24, POLG, SLC44A3, TTLL4, PARPBP, NSMAF, SMARCAL1, OTOGL, DNAH12, DHCR24, NDC80, FERMT1, SLC13A1, DDX10, MYOT, NR2C1, GRHL2, PDGFC, PBRM1, HPSE, DIS3, EFTUD2, FASTKD2, DOCK8, IQGAP3, FGD5, B4GALT6, MCOLN3, NCF2, STT3B, GUF1, USP18, LYST, AQR, PRKCH, TTC17, CYFIP1, WNT11, JAG2, GABRA5, DDX1, RAD50, RGS22, TMEM67, ANGEL2, KIF14, GSDME, ILKAP, PSME4, ARHGDIG, CUL4A, ADA2, GAS7, DHX37, HSD11B1L, DUOX2, ASPN, BCO1, UBR1, HMGXB3, SLC44A5, CARD11, CFAP46, RRN3, TECPR1, HEATR5B, UBE2W, GTF2F2, CEP152, SNAPC4, TRPM8, CUL2, TRAF7, SVIL, SYNE2, CTNNB1, MASTL, P3H3, WDR44, MET, ZBTB41, LRRK2, PLA2G7, ALKBH8, STRN3, EPB41L3, DLGAP5, NHLRC2, MYO3B, ADAMTS18, TTF2, SEL1L, MYB, MICU2, RBPJL, PGM2, DICER1, C6, NPC1, CYTH4, RTEL1, TEX14, FNDC3A, TNFRSF9, IFT140, LDHB, MMEL1, LAMB4, ENOX1, TPX2, INTS7, DECR1, SPG11, SERAC1, PDS5A, STX7, TEAD4, PIBF1, PAPPA, RCSD1, MYOM3, MLXIPL, BRIP1, UNC13D, ZNF335, SH3GLB1, KIF2A, EXOC3L4, RBM20, URB1, PGS1, BAZ1A, COBLL1, DNAAF5, LDLR, NRDC, PPIL2, SOS1, USP40, PATJ, SMC1B, EYS, ELP1, RPE65, LAMA1, DNAH17, ZFYVE26, PLCG1, ATP10A, POMT2, MRC1, CAPN14, ITSN2, TGFBR3, ITIH1, CARMIL2, DST, MGA, RNF149, C2CD3, AGL, SOS2, POC5, PARP14, ABCB1, CTDP1, TGM6, NUP153, TLN1, EXO1, ANK1, SLC30A7, MTR, CCN1, DOCK4, FILIP1, EVC, FGFR4, ITK, CCDC88C, MUC4, SASH1, RNF17, TMC3, LMBRD1, SLC7A9, LPIN2, KIAA1217, C5, HBS1L, GREB1, INO80, NSUN2, ARFGEF1, PAM, ADAMTS20, ANO2, IMPG2, SPG7, NIPBL, KLHL13, UBR2, FAT4, NOX4, FLT3, SMYD2, MYPN, TNS3, PTPRB, MLH1, COQ5, TAF1, PARD3B, PARD3, DUS1L, SMARCA5, ATP8A1, PTPN12, SETD2, NUP85, UNC45A, UBR5, NEMF, CHD6, MCTP1, AOPEP, PHRF1, UGGT1, ARHGAP17, GOPC, TARS1, UNC13C, PGR, SBNO2, LIG3, ARHGEF28, MAP3K2, CA2, DNAI3, SVEP1, SPATA22, TMPRSS9, VMP1, POLR2B, RASA1, DCAF1, TMPRSS6, DRP2, TTLL12, TPR, B4GALNT3, NFKBIZ, NUP107, LTN1, CWC27, FBN1, MAD2L1, BUB1, KTN1, TTLL5, RTTN, FYB1, ASZ1, KPNA2, SLC22A3, CDAN1, COG7, USP25, IFT80, RCL1, CNTRL, SEC31B, PHF3, HNRNPH3, DOCK5, EFCAB7, DDX50, SLBP, ORC3, WASHC4, ERCC8, MCM2, ASPM, STARD3NL, NIBAN1, ZSWIM8, NUP43, RFC1, PHF20, MRC2, DHX29, FANCG, CUL9, ARFGEF3, MCM4, SMC6, USH1C, TTYH3, ANXA5, SEC63, TCEA1, DISC1, DENND4C, AREL1, MITD1, COL14A1, VAV2, DKC1, UFL1, ACSF3, SLC6A12, GUCY2C, STXBP4, TP53BP1, MYOF, CHID1, CENPF, TMC2, PPP2R3C, CEP97, DOP1A, RTCA, DZIP1, HPS5, ADCY7, VPS39, CHD1L, ASCC3, TUBGCP2, IARS2, ANXA13, UNC13B, ADAMTS17, CNTN6, SLC17A8, ITGB4, RIOK3, FLNB, NID1, SLC9D1, HECTD1, SCN2A, PSTK, NOC3L, DPY19L1, SNX13, PARVG, DIP2A, UNC79, MYOM1, TDRD1, COL17A1, EGFLAM, DSP, RNF216, MYO7A, CCDC62, ITGB8, PLD4, INTS6L, MMP13, ZC3H14, ECT2, CEP135, PTPN13, MAST4, HSPA14, TTC3, PSMD2, ZMIZ2, PCM1, VPS50, IDE, DCAF17, HPSE2, NOC2L, MTHFD1L, PRIMPOL, CLCN1, GPATCH1, NBAS, DMRT1, PLB1, SKP2, PPP4R3B, CAT, FAAH2, DENND4A, AP4E1, PNPLA8, CEP78, RALGAPA2, SCUBE3, TPP2, EIF2AK4, PREX1, TRIM55, EPRS1, COL12A1, KDM4C, PDHX, ALCAM, FREM2, FAM20C, SMC4, PRTG, TP53BP2, LRIG3, VIRMA, RALGPS1, EPB41L5, CAPN9, ADGRD1, IGF2BP2, LTBP1, NOM1, TFCP2L1, ADCY2, DRC9, MYLK, TAPT1, SPNS3, NPR2, PIGO, ACTR5, AXIN2, U2SURP, LAMA4, SLC12A1, CORIN, KATNA1, PNPLA6, ACO1, CBS, GK, ABCC3, ARHGAP15, ABCA12, HOMER3, MYO18B, SLC28A3, MYO1H, LAMP2, PI4K2B, ANAPC4, PLEKHH1, ADGRD2, SPATA20, PDIA5, SATB1, GNE, FER, MYH11, LLGL2, SLC5A9, PDZD2, PKD1L2, ITPR2, ENPP3, ODAD4, TRMT2B, RELCH, VPS13A, TTC14, STAB2, THOC2, RXFP1, SLC9A4, PIDD1, ERCC6, UBXN4, ITSN1, MORC2, MCF2, HTT, ADAM7, PLXNC1, DNTT, HDDC2, KATNAL2, HNF4G, MAP3K14, MSH3, CC2D1B, FIG4, MYO6, GNL3, WNK1, WFDC1, CSF1R, IQCB1, RRBP1, HEATR5A, FHOD1, BBS2, RNGTT, TGFBR2, FAM161B, MYD88, SLIT1, FSD2, ATAD2B, SQLE, RBBP8, MTBP, CENPI, PTPN21, RXYLT1, RECK, EXOC5, ERCC4, RBM6, TTC13, EPHA1, PIEZO2, SPEF2, GPAM, UHRF2, NCAPG2, ATAD2, WDR70, NEK4, DDX55, TMC5, MMP2, AKAP13, CPNE3, RALGAPB, MTMR12, ITGB6, NBN, RASA3, OGN, ASH2L, ANKFN1, RNF213, SLC25A47, PLEKHH2, LAMA3, LONP1, CFH, PPIP5K2, BRWD3, FOXP2, CDH2, HSPA4, SLC13A5, POLR3A, TRANK1, PHKB, LARS2, CMPK2, MCCC1, COL19A1, RANGAP1, ARHGAP21, RERE, ANKFY1, HELZ2, LIMCH1, BDP1, DNAH5, REV3L, FAT3, TECPR2, POLR1A, XDH, TOP1MT, CACNA1S, KLF6, RBM12, TRPA1, NLE1, TSLIG3B, GTPBP8, GIPC2, ATP11B, EPB42, CFAP57, KNTC1, SCLT1, DHTKD1, CNDP2, SHROOM2, XYLB, PRELID3B, HSD17B4, OPTN, PTPRT, EBF2, AGK, RHAG, TFRC, IPO5, INTS2, ACTN2, WDR48, ADHFE1, ERCC5, MBTPS1, AKAP9, MBTPS2, MAP3K4, LRCH2, DDX27, MFSD11, MUSK, KDM5B, CPS1, NUP205, NUP214, RERGL
Column: 13059_2014_578_MOESM6_ESM.xlsx-1695--

Genes (206): ALDH3A2, POLE, ATXN2, DOP1B, DPP6, BRWD1, PKD1, ADGRV1, ROCK2, DSCAM, ANKRD11, SKIL, NCOR1, SLC9A7, NCAM1, DOCK2, SMG6, FOXP1, CACNA2D2, UNC80, CLMN, LAMB2, ADGRB1, SPTAN1, SPTBN5, SDK2, HELZ, SRGAP3, SIK3, STC2, ANK2, ARHGEF17, AUTS2, KDM4B, PPL, NAT10, SPATS2L, RPAP1, SLIT2, ANAPC1, GAPVD1, SCAPER, DAAM1, LRP2, TNC, KLHL29, DOCK7, STAT5B, TNIK, DIAPH2, PTPRS, ACE, DNAJC7, POLRMT, TANC2, PDLIM3, USP34, COL5A1, TENM2, EP400, UBN1, PCSK1, RABL6, NCOR2, RASGRP1, PLXNA2, CHL1, NBEAL2, PTPRN, CNTN3, ARHGEF7, JAK1, WDHD1, FANCA, AGRN, LOXHD1, DNAH1, DENND2B, L3MBTL3, ENTPD2, SRD5A2, NF1, ATP2A3, F8, DSCAML1, ADCYAP1R1, DENND5B, NRXN1, COL24A1, RERG, ADD3, NFKB2, PHC3, PPFIA4, CSMD2, CELSR3, PAK5, ITPR1, CFAP65, FNBP4, EIF4G3, BLTP2, MAPK8IP3, MYH10, STAT3, ARID4A, WDFY4, TOP1, MEGF6, MED24, ZZEF1, MYO9A, RELN, PTPN11, NOS1, CPAMD8, AFF2, ADAMTS7, FRAS1, WNK2, SLC7A5, PRPF8, SEZ6L, EPHB1, LY6E, SMARCC1, FBN2, CAPN3, SHISA9, KANSL1, PIP5K1C, CDH13, HDAC4, PPARGC1B, KALRN, PLEC, SNED1, ZMIZ1, KCNQ2, LTBP2, RGP1, KIF5C, PITPNM1, NOL6, GEMIN5, CACNA1I, WDR59, GTF3C1, AP3D1, ORC1, DVL1, CTIF, EGFR, MED13, CHD5, CTSH, CDH22, PLXND1, PLXNA4, AP2B1, SPEG, GGT7, PTK7, DENND2C, KIF1A, ADAMTS3, PER2, ROBO2, ABCA5, MICALL1, BLTP1, ATP9A, MTUS2, TSC2, DAGLA, MEF2D, STAB1, KCNN3, TLL2, CIT, ADAMTS15, IGSF9B, AK5, PHLDB1, CIRSR, CLIP1, VPS13C, NSF, PIKFYVE, HEPH, SCN1A, USH2A, ADAMTS9, EMILIN2, OBSL1, UCHL1, DNAH3, TP63, MTOR, CDH23, DOCK3, LRP6, SAP130, CACNA1B, TG, PANX2
Column: 13059_2014_578_MOESM6_ESM.xlsx-208-Element

Genes (616): GLMN, CAMKK2, PABPC1, SMG7, DAPK1, ZC3H13, SPTBN1, ZMYM3, EIF2AK3, HECW1, HACE1, UBAP2L, ZYG11B, ZFC3H1, SIPA1L1, FRY, PDE8A, TTC28, RAPGEF5, KCNMB2, GRIN2B, TECPR2, SLC36A1, OSBPL1A, ADAMTSL1, DHX8, NDOR1, MYO16, EML1, CC2D2A, XRN2, CREBBP, TCERG1, SCN2A, SHANK2, LRRCC1, GRM5, UNC79, JMJD7, SORBS1, ATF2, USP7, DZIP1, LAMC3, KIDINS220, SPG11, CNTFR, ESYT2, GBF1, RAPGEF6, AGTPBP1, VAC14, RALGAPA1, RNPC3, RPS6KA2, IPO8, DLG2, TMEM131, PGAP1, TTC39A, MPHOSPH9, ABCC8, NCOA6, LRRIQ1, CDAN1, ZNF335, CCDC80, ZMYND8, NLRC3, AGAP3, ANTXR1, UTP20, NCKAP1, PXDN, DMXL2, USP24, CFAP70, GPD2, SPTLC3, TNRC6A, FASN, CRAMP1, RALGPS1, SYNJ1, SPAG17, CAMKK1, SLC11A1, GPR107, BOK, TENM1, FILIP1L, ATG13, DOC2B, RCC1, FCSK, LIN54, ITPK1, ABLIM2, AKAP11, FDXR, MAN1C1, IDNK, MCU, CNOT1, ADAM12, MSRA, SDCCAG8, DLG5, SF3B1, DIP2C, NAV3, GRAMD1C, MAPK1, NUP214, CEP170, KIF25, RBM25, PACSIN3, SYT16, UPF3A, SPIRE1, DRC9, PPP1R9B, XPO5, TNIP1, MTA3, FNBP1L, CCDC39, DMD, LEKR1, LSG1, POLB, INTS6, PIK3R1, ANKDD1A, WSCD1, HSF2, UBR5, TMEM8B, MAGI1, CACNA2D1, GRIA2, HERC1, VCL, CACNA1C, PLCD1, C2CD2L, SMTN, MAP4K3, LRRC7, PHIP, KATNAL1, GCFC2, APBA1, ANKS6, RBM26, PEX6, SEC24A, ARHGEF12, RGS12, ABCB1, GABRB2, SEPTIN3, NUP205, CCDC88A, NFRKB, RABGAP1, AMPH, NTRK3, DZANK1, RBM5, INTS2, ARHGEF4, TAOK3, RBPJL, PTPRM, FAM184A, NSMAF, DEPDC5, PSMD1, GTPBP1, PLOD2, MAP3K14, ASIC4, PTPRN2, ALS2, MMS22L, DDX46, LARS1, FLCN, POLQ, GAS6, TMEFF1, MEF2A, RABGAP1L, USP13, BPTF, UGGT1, CACNA1G, OBSCN, PDCD4, SEC24C, SS18L1, SLCO4A1, YTHDC1, MTBP, SPECC1L, WDR19, OPCML, MMS19, RBM33, CHD2, CHD6, FAM149B1, SLC26A4, RYR2, CCBE1, NUP188, FBRSL1, MYO1E, EML5, EXOC3L1, JAKMIP3, MLLT10, MTCL1, SYTL5, TANC1, ACAP3, DYRK4, SPATA13, KIF1B, CORIN, PAK3, RAD54L2, MYLK3, GABRA2, KIAA1549L, GARNL3, MCM3AP, CFAP43, ATM, CAPRIN2, PRKG2, PIEZO2, HP1BP3, PPRC1, DHX9, CFAP44, SOS1, EYA3, GRK3, CDC42BPB, CFAP46, MRC2, OIT3, FANCI, RBM19, PRKAR2B, GTF3C3, SNX30, DYNC2H1, KAT6A, MADD, SMC6, PCM1, ZNF106, ANKHD1, LRP1B, GCC2, WAPL, RUBCN, NEDD4, NUP93, EZH1, TP53BP1, TARBP1, SOX5, VPS35, DENND4A, ARMC2, RANBP2, PRDM10, BCAS3, MED1, FARP2, ITSN1, INTS1, PPP1R7, DGKH, CDKL2, ARHGEF9, SETD5, ADAM19, ITSN2, NT5DC1, ZYX, UBE4B, EPDR1, ANXA11, CHRNB2, PLA2G6, PSD, GABBR2, EEF2K, PTK2, ORC3, DUOX2, ZMYM4, PLCB1, TBC1D14, FNDC3A, ASAP1, SUPT20H, CACNA1D, CACNA1S, AKAP9, TRIP12, PARM1, PHACTR3, ABCC10, SUPT6H, SLC7A11, RPS6KA5, PPIP5K2, PHC1, KLHL3, IQCE, KDM3B, NSD1, GTPBP4, SFMBT2, IPPK, THOC5, RYR3, TPCN2, PDE2A, HECTD2, TTC38, BTBD3, NAA35, NBEA, ADAMTS2, RBM6, EPS8, ABCG1, MED13L, ATP2B1, CEP120, GRIK2, TRIO, RAI14, KIF13A, FBXO7, ATP1A1, DOP1A, BCR, BCL9L, DOCK4, GABRA4, ANKRD55, IQGAP2, JARID2, HERC2, REV3L, POLG, PARD3, TCTN1, RIMS1, TENM4, NRG1, PDE1A, TYRO3, CPS1, WDFY3, RTTN, LYST, PRDM15, PSD2, PRRC2B, CNTRL, ATP7A, NAE1, DGKK, PACS1, MN1, ODF2, TIAM2, RUFY2, DLGAP2, ANAPC7, MYCBP2, SGSM2, ANO3, UBE2O, KLHL1, TCP11L2, MED26, CCDC191, ARHGEF5, DNAH5, ZMYM2, CSMD3, PTPRG, SH2D3C, ZFYVE26, FUBP3, HSP90AB1, EPHA10, ARHGAP18, TUBGCP3, ZC3H6, CALB2, PCNT, LRSAM1, FAT1, STXBP5L, ACTN1, CDS2, STXBP3, TJP3, PHACTR1, MED23, FAM168B, INO80, TTLL12, FAM13A, KMT2A, NEK1, CA7, PTPRF, BTRC, ABHD2, PTPRO, VWA3A, NUCLEOLIN, KPNA4, ARHGAP29, KMT2C, CSDE1, BUB1B, SRSF6, GIGYF2, NALCN, FAR2, SYN3, SWT1, PRDM2, SGSM1, REPS1, METTL14, LRRC45, MED15, GAK, LYRM1, FBXO25, PRKDC, ARNT, THSD4, TICRR, CDC27, CAMK4, RASGRF2, LLGL2, MRTFA, TBC1D9, MCF2, ELP1, CORO2A, SPEN, ANXA4, TMEM94, PUM2, PXK, BDP1, THADA, GRIA3, SREK1, TSPOAP1, SH3RF3, TULP4, MAP2, PPFIBP1, MACF1, BRIP1, PHKA1, PPP4R4, TUT4, PBX3, KCNMA1, GPATCH1, CTNNA2, FIP1L1, LAMA2, NDST4, EP300, KLHDC1, IFT140, MIDEAS, IFT122, RARS2, DRD3, INF2, MYOM2, PPP1R12B, POLA1, AAK1, SBNO1, RABEP1, PLEKHH2, DNAH12, DPP4, MAP3K4, SRGAP2, TMEM63C, PCLO, NHS, PHLDB2, TRPM3, TUB, KATNIP, TMC3, ADARB1, ATRNL1, OPHN1, CDYL, ARID1A, MGA, ARVCF, XRN1, CAST, RRP12, CNTNAP5, BTBD8, AHCTF1, ANKRD24, SYNRG, BIN1, DIO3, POPDC1, TPR, SLC35H1, USP28, CSMD1, JAKMIP1, TCTN3, RALGAPB, SEC16A, SMPD4, RAPGEF4, FRMPD2, NSD2, GRK5, TMEM132D, YEATS2, SIRT1, HK1, PTPRK, HEATR5B, LMO7, DHX29, TIAM1, ATRX, ZNF236, HPS3, NTRK2, AK8, CKAP5, HERC4, SLC24A4, WDFY2, PTPN13, TMEM131L, TTC21B, LPIN1, CWC22, ENTREP2, YLPM1, SLC4A7, UPF2, TTLL5, PER3, PLCH2, DRC8, EPB41, MORC2, WBP2, PLK2, ANAPC5, MAP7, VPS53, MPDZ, ITGA8, TAF1, SLIT3, GOLGA2, EPB41L5, CELSR2, SNAP91, MRTFB, CARMIL1, F5, UNC13D, GGA3, CCAR1, RGS6, ATP8A2, ANKS1B, VPS11, TRMT6, PANK2, MYRIP, CTTN, MBTD1, OTULINL, CD109, NRCAM
Column: 13059_2014_578_MOESM6_ESM.xlsx-625-Element

Paper: PMC4373106 (part 2 of 2)
